Paper: PMC7056927
Gene lists read by software from the paper's tables and supplementary files (Rummagene). Names were converted to human gene symbols, whatever the organism studied; row order is not kept.

Column: main.nxml--Unnamed_0
Caption: roles of various p53 mutants [[4], [5], [6], [7], [8]] (See Figure 1 and **Table 1**)  P53 direct target genes implicated in metabolism. This table references p53-controlled genes for which experimental evidence supports a direct role of p53 in their transcriptionNucleotide SynthesisdUTPaseRRM2B/p53R2Glucose MetabolismGlycolysis and Pentose Phosphate PathwayGLUT1GLUT4RRADMCT1/SLC16A1M-PGAMHK2TIGARPFKFB4PFKFB3GluconeogenesisPANK1PCK1SIRT6Lipid metabolismFatty Acid OxidationMCDLPIN1CPT1CACAD11HMGCLL1Fatty Acid synthesis and storage, lipid transport and lipoprotein metabolismSREBP1CABCA1NPC1L1SCD1ELOVL3ME1ME2PLTPCELCAVDHRS3SIRT1CYP19Sphingolipid metabolismCERS6ACER2ABCA12nSMANE2Amino-acid and ammonia metabolismGLS2SLC7A3PHGDHP5CDH/ALDH4PRODH/POXCPS1OTCARG1Mitochondrial Biogenesis, integrity and RespirationSCO2TFAMPGC1αAIFPCPARK2MIEAPIron Metabolism and FerroptosisIron MetabolismISCUFDXRHAMPFXNFerroptosisSLC7A11SAT1RedoxSESN1SESN2ALDH4GPX1SOD2CATALASENCF2/p67phoxDDIT4/REDD1NOS3TP53INP1SLC2A9/GLUT9Creatine BiosynthesisGAMTAutophagyATG2BATG4AATG4CATG7ATG10ULK1ULK2UVRAGVMP1/TMEM49DAPK1AEN/ISG20L1DRAM1EI24AMPK, AKT and mTOR signalingAMPKβ1TSC2PTENIGFBP3PHLDA3
Genes (68): NPC1L1 SESN1 GAMT AIFM1 ELOVL3 ULK1 SLC7A11 HMGCLL1 PFKFB4 NOS3 ATG10 ATG7 CEL GLS2 TFAM TSC2 ME2 TIGAR IGFBP3 GPX1 HAMP PCK1 UVRAG FDXR CERS6 ULK2 SLC2A1 PC FXN ABCA12 PTEN CPS1 CYP19A1 DAPK1 SOD2 ARG1 PRKN DUT OTC ACAD11 PHGDH ATG2B EI24 ATG4A SIRT1 DRAM1 PHLDA3 ISCU PLTP PANK1 SLC2A4 SLC7A3 SAT1 TP53INP1 CPT1C HK2 DHRS3 SIRT6 ACER2 PFKFB3 SCO2 ME1 LPIN1 SCD ATG4C ABCA1 SESN2 RRAD
